Paper: PMC2839046
Source: Rummagene, which extracts columns of genes from supplementary tables. Genes are given as human symbols even where the study used another organism, and not in the table's order.

Column: v1.xml-Table_1-gene_symbol
Genes (24): ZBTB16, PXDN, TMEM86B, CYP1B1, SULT6B1, BAZ2A, CPA1, IMPG2, KCNH2, DTX1, KMT2C, FOXQ1, ZNF595, FOXJ1, CALCRL, FOXF2, CLDN4, OPN1MW, ZPLD1, MFAP4, GLIPR2, PER2, AHRR, ATP1A1

Column: v1.xml-Table_1-gene_symbol_1
Genes (24): NR5A2, SALL1, SCMH1, BMPR1A, ZNF235, ZNF180, GJD2, ANKRD11, NT5C1A, LAMP3, ANK3, FBXO38, SELP, NTRK3, NR1D2, DDHD2, CHRM5, CADM2, HLA-DRB1, IL11RA, GPR22, DPP6, RNF213, TRIM37
